Paper: PMC7434880
Gene lists read by software from the paper's tables and supplementary files (Rummagene). Names were converted to human gene symbols, whatever the organism studied; row order is not kept.

Column: 41419_2020_2834_MOESM1_ESM.docx-0-Gene
Caption: primer. QPCR was conducted in 20-μl reaction contained 400 nM of each primer (Table **S1**)  Supplementary Tables
Genes (20): A2M, ACSL6, C16orf54, CCR7, CHI3L1, EBF3, EDN3, ENTREP2, EPAS1, FRMD3, IGFBP3, ITGA10, KCNMA1, KIF5C, NCAM1, PDZRN3, PRRX1, RFTN1, SERP2, TRAF3IP3
